Paper: PMC3302232
Gene lists read by software from the paper's tables and supplementary files (Rummagene). Names were converted to human gene symbols, whatever the organism studied; row order is not kept.

Column: JEM_20111653.nxml--Symbol
Caption: elucidate alterations in gene expression profiles after TGF-β treatment in MeT-5A and Y-MESO-27 cells (**Table 1**)  Common genes responsive to TGF-β in MeT-5A and Y-MESO-27 cellsMeT-5A and Y-MESO-27 common genes up (>1.5fold)CSF1RSNAI1LOX*RASGRP1MMP2*ITGA11*SERPINE1BMP6GDF6COL1A1*EDN1COL1A2*MFAP4SERPINE2COL20A1*COL5A1*ITGB3*LTBP2SMAD7COL7A1*SKILCOL4A1*TGFB1ITGAV*IGFBP3COL4A4*CDH11GADD45BADAM12BMPR2ITGA1*COL16A1*MDAC1TGFB2EGR2CTGF*ID3FN1*MeT-5A and Y-MESO-27 common genes down (<0.67-fold)IL6RVCAM1CASP1IL12AIL1AIL7FASMMP26*FGF23CAMK2ANEDD4LCOL24A1*TGFACAMK2DTLR3BCL2
Genes (54): ADAM12 BCL2 BMP6 BMPR2 CAMK2A CAMK2D CASP1 CCN2 CDH11 COL16A1 COL1A1 COL1A2 COL20A1 COL24A1 COL4A1 COL4A4 COL5A1 COL7A1 CSF1R EDN1 EGR2 FAS FGF23 FN1 GADD45B GDF6 ID3 IGFBP3 IL12A IL1A IL6R IL7 ITGA1 ITGA11 ITGAV ITGB3 LOX LTBP2 MFAP4 MMP2 MMP26 NEDD4L RASGRP1 SERPINE1 SERPINE2 SKIL SMAD7 SNAI1 TGFA TGFB1 TGFB2 TLR3 TMEM190 VCAM1
